Gene lists read by software from the paper's tables and supplementary files (Rummagene). Names were converted to human gene symbols, whatever the organism studied; row order is not kept.

Genes (14): SOD1, IL6, GAPDH, MUC2, CAT, MYL10, NPY1R, AGTR1, CYP3A5, TJP1, LYZ, NQO1, IL10, NPY
Column: Table2.docx-0-Genes

Paper: PMC13727628
